Paper: PMC10106573
Gene lists read by software from the paper's tables and supplementary files (Rummagene). Names were converted to human gene symbols, whatever the organism studied; row order is not kept.

Column: fonc-13-1140452.nxml--Types
Caption: in the functioning of the UPS (35). Compared to efforts against the E1 and E**2**  E3 enzymes as the suppressor in GCRINGsCHIPCOP1DTX1FBX8FBXL2FBXL5FBXO21FBXO31FBXW7MARCH8MKRN2PRAJA2RBX1RNF168RNF180RNF181RNF43SPOPTRIM15TRIM25TRIM31ZNRF3HECTsITCHNEDD4L
Genes (23): FBXL5, RNF168, FBXO8, RNF181, TRIM31, SPOP, NEDD4L, STUB1, RBX1, RNF43, MARCHF8, ZNRF3, TRIM25, FBXL2, ITCH, FBXO31, DTX1, FBXO21, RNF180, COP1, FBXW7, TRIM15, MKRN2
